Paper: PMC7275597
Gene lists read by software from the paper's tables and supplementary files (Rummagene). Names were converted to human gene symbols, whatever the organism studied; row order is not kept.

Column: 13148_2020_869_MOESM2_ESM.docx-0-Unnamed_0
Caption: array. Of our DMRs, 61% (5877/9640) are found within transcription or promoter-associated regions (< **2**)  Additional file 2: Table S1. Significantly altered genes that contain a CTCF binding site in the TSS and significant hyper- or hypomethylation on methylation array. Table S2: Common hypermethylation CGs containing CTCF binding sites in both prostate and breast tumors. Table S3. Differentially methylated CGs in both prostate and breast tumors. Table S4: Cytoscan Probes’ Characteristics Used in Array Validation. Table S5: Combined Bisulfite Restriction Analysis (COBRA) Assay Characteristics (Related to Additional file 1: Fig. S1). Table S6: Primer sequences of COBRA and MeDIP-qPCR used for Validation of Cytoscan Array (Related to Additional file 1: Fig. S1). Table S7: MeDIP-qPCR Performed region and methylation values after CTCF knockdown. Table S8: Primers Used for ChIP-qPCR and MeDIP-qPCR in Extended Knockdown Studies (Related to Fig.3 and Additional file 1: Fig. S3)
Genes (137): TTC28 CCNB1IP1 CDK6 LSS TBC1D19 SNRPN ZNF331 SDK1 WIPI1 GNA13 ADTRP CDK14 VASN LAMA3 TASP1 PAWR ATP2B1 TNFAIP6 MAP3K7CL COG3 URI1 CACNB3 GJB5 ABR SFXN1 ZBED6 CLTB DNAJC12 ITM2C TNFRSF10D PURB JAG1 LRIG3 TENT4A EBLN2 CDC14C KIF3A ACLY RECK NREP PSMB4 NGDN LTBP2 TMCC1 MACROH2A2 DMD CLTCL1 CUL4B BTBD9 DES ETV5 ARSJ AEBP1 OAT FSTL1 DBNL PNRC1 ZBTB9 TMEM117 SPECC1 GLB1 HAUS2 ODAPH SURF4 PTPN3 SMG9 PDIA6 GPAM DYM MAPKAP1 BEND7 LAMP2 MED17 PMFBP1 ST7 CASP14 TNFAIP3 CNOT12 PRXL2C HADHA PLCH2 HCFC2 NCAPD3 TEX2 DIXDC1 GSDME SEC16A LRRC4C CORO2B AMIGO2 EPHA3 MAP3K2 SLC13A5 CSRNP2 DERL2 CD48 IL1RAP ADRB2 EIF4G3 APBB2 C10orf105 PXK KCNJ15 RAB2A CSNK2A2 ERCC6 NBEAL1 COL4A3 RECQL GRAMD2B BTBD10 OSBPL8 PPP3CC CXCL11 TENM3 ACOX3 FGF5 TGFB1I1 EOLA2 SUGP2 ADM2 ZFP30 DENND5B C3 PGM3 GTF2IRD2 PRH1 SNX29 FDFT1 ADAMTS12 LIMK2 OSBPL5 CUL4A FBXW11 KCTD11 SLC1A5 LIPG

Column: 13148_2020_869_MOESM2_ESM.docx-0-Unnamed_6; 13148_2020_869_MOESM2_ESM.docx-0-Unnamed_7
Genes (94): SELENON SLC67A1 LSM10 MAPK13 ZNF677 YDJC ADD3 NSMAF CCDC134 DPF2 HOXA3 C14orf93 RAB9A KATNB1 SPC24 IFT38 NDUFA5 TMCC3 LSM3 DNAJA3 HOMEZ PTPRH AKAP7 PIK3C2B LPAR6 DBNDD1 LOXL1 LYRM9 COX8A ACVR1B SLC38A3 RHOF DAG1 TRAP1 NHLH2 MXI1 ABHD2 SMIM19 SPATA6L ZBTB33 BLNK DHRS4L2 MMP13 SLC43A2 POU5F1B PSORS1C2 SLC9A2 MYB IGFBP2 CFI MAP2K3 MOV10 NCAPD2 LMNA GRB7 PTCH1 MFF C11orf58 BRCA1 PLEKHA6 LRRC8B ACBD7 ZNF185 DOP1B ABHD17C CBY1 UQCR10 TROAP BIRC5 SORBS2 GPR183 SLC12A6 SYK MRPL10 ITPR1 SLC8A1 RUNX2 BNIP3 MTX2 SOX11 PARD6B ETV7 GSTM1 OTUD7B SRGAP3 IFIT3 MTPAP MTUS1 CRCT1 OCLN GALNT7 ST6GALNAC2 UBE2D4 WFS1

Column: 13148_2020_869_MOESM2_ESM.docx-1-Unnamed_1
Genes (6): AP1M2 NIF3L1 ARVCF PLEKHA7 AGAP1 ATP9A

Column: 13148_2020_869_MOESM2_ESM.docx-2-Unnamed_1
Genes (30): SEMA4C GALT RGS2 PLEKHA7 TNFRSF10D MINDY1 RND2 ME3 ASB8 CCDC63 PGBDF RBM24 PLEC MAPT USP4 AP1M2 ARVCF HMGCLL1 PTH2R NIF3L1 EBF2 ARID3B ARL15 AGAP1 JAK1 ZNF598 PTGS2 PRSS35 BCL11B ATP9A
